Source: Rummagene, which extracts columns of genes from supplementary tables. Genes are given as human symbols even where the study used another organism, and not in the table's order.

Genes (25): AARS1, AARS2, CARS2, DARS1, DARS2, EARS2, FARS2, HARS1, HARS2, IARS1, IARS2, KARS1, LARS1, LARS2, MARS2, NARS2, PARS2, RARS1, RARS2, SARS2, TARS2, VARS1, VARS2, YARS1, YARS2
Column: v1.xml-Table_1-Gene

Paper: PMC5253330
